Paper: PMC5366084
Gene lists read by software from the paper's tables and supplementary files (Rummagene). Names were converted to human gene symbols, whatever the organism studied; row order is not kept.

Column: v1.xml-Table_2-Epilepsygene
Genes (6): PIGA, SEPSECS, STXBP1, KCNQ2, PNPO, SCN2A
